Paper: PMC5684139 (part 5 of 6)
Source: Rummagene, which extracts columns of genes from supplementary tables. Genes are given as human symbols even where the study used another organism, and not in the table's order.

Column: 41467_2017_1747_MOESM4_ESM.xlsx-Cavities-Supplementary_Data_2_Differentially_expressed_proteins_in_the_three_heart_areas
Caption: highly and coexpressed proteins for each of the three anatomical areas. Gene ontology and GSEA**2**  Supplementary Data 2
Genes (1741): AACS, AAK1, AAMDC, AARS2, AARSD1, AASS, ABCA5, ABCB10, ABCB6, ABCB7, ABCB8, ABCC9, ABCD2, ABCD3, ABCF3, ABHD10, ABHD11, ABHD16A, ABHD2, ABLIM2, ABLIM3, ACAA1, ACAA2, ACACB, ACAD8, ACAD9, ACADM, ACADS, ACADSB, ACADVL, ACAP3, ACAT1, ACBD5, ACO2, ACOT1, ACOT11, ACOT13, ACOT2, ACOT8, ACOT9, ACOX2, ACP2, ACSF2, ACSF3, ACSL1, ACSL6, ACSS1, ACSS3, ACTA1, ACTN2, ACVR2A, ACYP2, ADA, ADAM11, ADCK1, ADCK5, ADCY5, ADD2, ADHFE1, ADPRHL1, ADSS1, AFDN, AFG1L, AFG3L2, AGBL2, AGK, AGL, AGPAT3, AGRN, AGTPBP1, AHDC1, AIFM1, AIMP1, AIMP2, AK1, AK2, AK3, AK4, AKAP1, AKAP13, AKAP19, AKAP6, AKAP8L, AKR1B1, AKR7A2, ALAS1, ALDH2, ALDH4A1, ALDH5A1, ALDH6A1, ALDH7A1, ALDOA, ALDOC, ALKBH7, ALPK2, ALPK3, ALS2, AMT, ANK1, ANK2, ANK3, ANKMY2, ANKRD1, ANKRD10, ANKRD2, ANKZF1, ANP32A, ANXA3, AP1M1, AP4E1, APBB1, APOBEC2, APOO, APOOL, ARFGEF2, ARHGAP24, ARHGAP27, ARHGEF9, ARIH2, ARMC1, ARMC6, ARMCX2, ARSB, ARSJ, ART3, AS3MT, ASAH1, ASB15, ASNSD1, ASPG, ASPH, ATAD1, ATAD3A, ATF7, ATG4B, ATG9A, ATP11A, ATP1A1, ATP1A2, ATP1A3, ATP1B1, ATP1B2, ATP2A2, ATP5F1A, ATP5F1B, ATP5F1C, ATP5F1D, ATP5F1E, ATP5IF1, ATP5ME, ATP5MF, ATP5MF-PTCD1, ATP5MG, ATP5MK, ATP5PB, ATP5PD, ATP5PF, ATP5PO, ATP6V0A1, ATP8A1, ATPAF1, ATPAF2, ATR, AUH, AVL9, B3GLCT, BABAM2, BACH1, BAG1, BAG3, BAG6, BAK1, BCAP29, BCAT2, BCKDHA, BCKDHB, BCKDK, BCL2L13, BCO2, BCS1L, BDH1, BID, BMP10, BNIP1, BOLA1, BOLA2, BOLA3, BPHL, BRMS1L, BSG, BTBD10, BTNL9, BZW2, C10orf71, C16orf96, C18orf32, C19orf25, C1GALT1C1, C1QBP, C2orf69, C6orf136, C6orf89, C8orf82, CA13, CA14, CA4, CACNA2D2, CACNB2, CADPS, CALCOCO1, CALCOCO2, CAMK2A, CAMK2B, CAMK2D, CAND2, CANX, CARD19, CARNS1, CARS2, CASP10, CASQ2, CAST, CAV3, CAVIN2, CAVIN4, CBR4, CCDC127, CCDC141, CCDC167, CCDC43, CCDC51, CCDC71L, CCDC85C, CCDC90B, CCPG1, CD300LG, CD36, CD40, CD46, CD59, CD93, CDC42EP5, CDH2, CDK16, CDK18, CDK5, CDKL5, CDNF, CEBPZOS, CEP70, CEP97, CERS6, CES2, CETN3, CFL2, CHCHD2, CHCHD3, CHCHD4, CHCHD6, CHCHD7, CHDH, CHFR, CHGB, CHMP5, CHP1, CHPF2, CHPT1, CHRM2, CHTOP, CIAO2B, CIAPIN1, CISD1, CISD2, CISD3, CKB, CKM, CKMT2, CLASP2, CLCN3, CLEC14A, CLGN, CLIC5, CLIC6, CLPB, CLPP, CLPX, CLTB, CLUH, CLYBL, CMC1, CMC2, CMC4, CMPK2, CMYA5, CNBP, CNOT6L, COA1, COA3, COA4, COA5, COA6, COA7, COASY, COBL, COG6, COG8, COL28A1, COMTD1, COPG2, COPS2, COPS3, COPS5, COPS7A, COPS8, COQ10A, COQ10B, COQ3, COQ5, COQ6, COQ7, COQ8A, COQ8B, COQ9, CORIN, CORO6, CORO7-PAM16, COX11, COX14, COX15, COX17, COX19, COX20, COX4I1, COX5A, COX5B, COX6A1, COX6A2, COX6B1, COX6C, COX7A1, COX7A2, COX7A2L, COX7B, COX7C, COX8A, COXFA4, CPEB3, CPEB4, CPNE5, CPNE8, CPOX, CPT1B, CPT1C, CPT2, CPTP, CPVL, CRADD, CRAT, CROCC, CRYAB, CRYM, CS, CSRP3, CTNNA1, CTNNA2, CTNNA3, CTNNB1, CTNNBIP1, CTNND2, CTSD, CUEDC2, CUL4A, CUTC, CXADR, CYB561D2, CYB5R1, CYC1, CYCS, CYP2J2, CYTH1, D2HGDH, DAG1, DAP3, DAPK2, DARS2, DBT, DCAF6, DCAF8, DCAKD, DCBLD1, DCPH1, DCTPP1, DCUN1D2, DCUN1D5, DDI2, DDO, DDX1, DECR1, DENND1A, DES, DESI1, DGKZ, DGLUCY, DHCR24, DHODH, DHRS11, DHRS4, DHRS7B, DHRS7C, DHTKD1, DHX32, DIABLO, DIRAS1, DLAT, DLD, DLST, DMAC1, DMAC2L, DMD, DNAJA2, DNAJA3, DNAJA4, DNAJB11, DNAJB6, DNAJC11, DNAJC19, DNAJC25, DNAJC30, DNAJC7, DNLZ, DNM1L, DNM2, DOCK6, DOCK8, DOK7, DPCD, DPEP2, DPF3, DPP4, DPY19L4, DPY30, DSC2, DSG2, DSP, DST, DTNA, DTYMK, DUSP28, DUT, DYNC1I1, DYNLT1, DYRK1A, EARS2, ECH1, ECHDC1, ECHDC2, ECHDC3, ECHS1, ECI1, ECI2, ECPAS, ECSCR, ECSIT, EEF1A2, EEF2, EFNB1, EGFLAM, EGLN1, EHHADH, EIF1B, EIF2A, EIF4E3, ELOC, ELP1, EMC10, EMC3, EMC4, EMC8, EMCN, EMSY, ENDOG, ENO3, EPB41, EPB41L2, EPB42, EPM2A, EPM2AIP1, EPS15L1, ERAL1, ERMP1, ESAM, ETFA, ETFB, ETFDH, ETFRF1, ETHE1, EVI5, EXOG, EZR, F11R, F3, FAAH, FABP3, FABP5, FAF1, FAHD1, FAHD2A, FAM110B, FAM114A2, FAM162A, FAM169A, FARS2, FARSB, FASTKD1, FASTKD2, FASTKD4, FASTKD5, FAU, FBXO40, FCSK, FDX1, FDX2, FDXR, FECH, FERMT2, FGF12, FH, FHAD1, FHIT, FHL2, FHOD3, FILIP1, FIS1, FITM1, FITM2, FLAD1, FLNC, FMN2, FN3K, FOCAD, FOXRED1, FPGS, FRMD3, FRMD5, FRY, FSD2, FUNDC2, FXN, FXR1, FXR2, FXYD1, FYTTD1, GABARAPL2, GADD45GIP1, GAPVD1, GATB, GATC, GBA2, GBP4, GCAT, GCDH, GCOM1, GCSH, GDPD1, GET3, GFER, GFM1, GFM2, GFOD1, GHITM, GIMAP4, GIMAP7, GIMAP8, GJA5, GK, GLRX, GLRX2, GLRX5, GLUD1, GNG11, GNG7, GNG8, GOLGA4, GON7, GOT1, GOT2, GPATCH4, GPC1, GPC3, GPD1L, GPD2, GPI, GPNMB, GPRIN1, GPSM1, GPT, GPX1, GRAMD4, GRPEL1, GRSF1, GSN, GSTK1, GSTM2, GSTO1, GTPBP10, GTPBP3, GTPBP6, GTPBP8, GUF1, GYG1, GYPA, GYS1, H1-4, HACD1, HACL2, HADH, HADHA, HADHB, HARS2, HBS1L, HCCS, HDAC11, HDDC2, HDHD3, HDHD5, HECTD4, HGSNAT, HHATL, HIBADH, HIBCH, HIGD1A, HIGD2A, HINT1, HINT2, HK1, HLA-A, HLA-C, HMCN2, HMGCL, HMOX2, HOMER1, HOMER2, HPCAL4, HPRT1, HRC, HSCB, HSD17B10, HSD17B4, HSD17B7, HSD17B8, HSDL1, HSDL2, HSP90AB1, HSPA1L, HSPA5, HSPA8, HSPA9, HSPB2, HSPB3, HSPB7, HSPB8, HSPD1, HSPE1, HSPE1-MOB4, HTATSF1, HTRA2, IAH1, IARS2, IBA57, ICA1, ICAM1, ICMT, IDE, IDH2, IDH3A, IDH3B, IDH3G, IFNGR1, IFT172, IGF2BP2, IGF2BP3, IGF2R, IL18R1, IMMT, IMPA1, IMPDH2, INPP5B, INPPL1, IPO13, IRF6, ISCA1, ISCA2, ISCU, ISOC1, ISOC2, ITGA6, ITGB1, ITGB1BP2, IVD, JAM2, JMJD6, JMJD7, JPH2, JUP, KANK3, KARS1, KATNB1, KBTBD6, KCNK1, KDM2B, KDM3A, KGD4, KIAA0319L, KIAA1217, KIDINS220, KIF1C, KIF21A, KIFC1, KLC4, KLHL31, KLHL41, KMT2C, KPNA3, KPNA4, KYAT1, KYAT3, L2HGDH, LACTB, LACTB2, LAMA2, LAMB1, LAMTOR3, LANCL2, LARS2, LCMT1, LCN1, LDAF1, LDB3, LDHB, LDHD, LETM1, LETMD1, LIAS, LIFR, LIN7B, LINGO1, LIPT1, LMAN1, LMO7, LMOD2, LMOD3, LMTK2, LONP1, LPCAT3, LPCAT4, LPL, LRBA, LRIG3, LRPPRC, LRRC14, LRRC14B, LRRC20, LRRC39, LRRC3B, LRRC47, LRRK2, LRRN4CL, LRSAM1, LSMEM2, LSS, LYPLA1, LYPLA2, LYPLAL1, LYRM4, LYRM7, LYSMD3, MACO1, MACROD1, MADD, MAK16, MAOA, MAOB, MAP2K2, MAP2K3, MAP2K4, MAP3K20, MAP4, MAP7D1, MAPDA, MAPK14, MAPKAPK2, MAPKAPK3, MAPRE3, MARCKSL1, MARS2, MAVS, MB, MCAT, MCCC1, MCCC2, MCEE, MCF2L, MCTP2, MDH1, MDH2, ME2, ME3, MECR, MEMO1, METAP1D, METTL15, METTL2B, MFF, MFN1, MFN2, MFSD6, MGAT5, MGLL, MGST3, MIB2, MICOS10, MICOS13, MIEF1, MIEF2, MIEN1, MIGA2, MIMS1, MIMS2, MINDY1, MIPEP, MISO1, MIX23, MKKS, MKNK1, MLEC, MLF1, MLF2, MLIP, MLYCD, MMAA, MMAB, MMP15, MMRN2, MMS19, MMUT, MOCS1, MPC1, MPC2, MPI, MPP1, MPP2, MPV17, MRGBP, MRM2, MRM3, MRPL1, MRPL10, MRPL11, MRPL13, MRPL16, MRPL17, MRPL18, MRPL19, MRPL2, MRPL20, MRPL21, MRPL22, MRPL23, MRPL24, MRPL27, MRPL28, MRPL3, MRPL30, MRPL32, MRPL33, MRPL35, MRPL37, MRPL38, MRPL39, MRPL4, MRPL40, MRPL41, MRPL42, MRPL43, MRPL44, MRPL45, MRPL46, MRPL47, MRPL49, MRPL50, MRPL52, MRPL53, MRPL54, MRPL55, MRPL57, MRPL58, MRPL9, MRPS10, MRPS11, MRPS12, MRPS14, MRPS15, MRPS16, MRPS18A, MRPS18B, MRPS18C, MRPS2, MRPS21, MRPS22, MRPS23, MRPS24, MRPS25, MRPS26, MRPS27, MRPS28, MRPS30, MRPS31, MRPS33, MRPS34, MRPS35, MRPS5, MRPS6, MRPS7, MRPS9, MRRF, MRS2, MSL1, MSRA, MSRB2, MT-ATP6, MT-ATP8, MT-CO1, MT-CO2, MT-CO3, MT-CYB, MT-ND1, MT-ND2, MT-ND3, MT-ND4, MT-ND5, MT-ND6, MTCH1, MTCH2, MTFMT, MTFP1, MTFR1L, MTHFD1, MTHFD2L, MTHFR, MTIF2, MTIF3, MTMR14, MTO1, MTPAP, MTRES1, MTRF1, MTRF1L, MTRFR, MTX1, MTX2, MUL1, MYBPC2, MYBPC3, MYBPHL, MYCT1, MYH1, MYH11, MYH13, MYH14, MYH3, MYH4, MYH6, MYH7, MYH7B, MYL2, MYL3, MYL4, MYL5, MYL7, MYLK3, MYO18A, MYO18B, MYOM1, MYOM2, MYOM3, MYOT, MYOZ2, MYPN, MYZAP, NAA30, NAA35, NACA, NADK2, NAMPT, NAP1L4, NARS2, NAV1, NAXE, NBAS, NBEA, NCAM1, NCAPD3, NCBP2AS2, NCEH1, NDC80, NDRG2, NDRG4, NDUFA1, NDUFA10, NDUFA11, NDUFA12, NDUFA13, NDUFA2, NDUFA3, NDUFA5, NDUFA6, NDUFA7, NDUFA8, NDUFA9, NDUFAB1, NDUFAF1, NDUFAF2, NDUFAF3, NDUFAF4, NDUFAF5, NDUFAF7, NDUFB1, NDUFB10, NDUFB11, NDUFB2, NDUFB3, NDUFB4, NDUFB5, NDUFB6, NDUFB7, NDUFB8, NDUFB9, NDUFC1, NDUFC2, NDUFC2-KCTD14, NDUFS1, NDUFS2, NDUFS3, NDUFS4, NDUFS5, NDUFS6, NDUFS7, NDUFS8, NDUFV1, NDUFV2, NDUFV3, NEBL, NECTIN2, NEDD4L, NEDD8-MDP1, NEK6, NEK7, NEMF, NES, NFS1, NFU1, NHERF2, NHLRC2, NID2, NIN, NIPSNAP1, NIPSNAP2, NIPSNAP3A, NIPSNAP3B, NKX2-5, NLN, NLRX1, NMNAT3, NNT, NOA1, NOL3, NOL7, NOMO1, NPEPPS, NPHP4, NPPA, NPTN, NRAP, NRDC, NSUN2, NSUN6, NT5C1A, NT5C3A, NTMT1, NUBPL, NUDT16L1, NUDT19, NUDT4, NUDT6, NUDT8, NUDT9, NUP42, NVL, NXT2, OAS2, OBSCN, OBSL1, OCIAD1, OGA, OGDH, OGDHL, OGFOD2, OGFOD3, OGT, OMA1, OPA1, OPA3, OPLAH, ORMDL1, OSBPL6, OSGEP, OSGEPL1, OTUD6B, OVCA2, OXA1L, OXCT1, OXSM, PABPC4, PACSIN3, PAFAH2, PALLD, PALMD, PAM, PANK4, PARL, PARS2, PARVB, PATJ, PAXIP1, PCBD2, PCBP2, PCBP4, PCCA, PCCB, PCDH1, PCID2, PCMT1, PCSK1N, PCYOX1L, PCYT1A, PDCD6IP, PDE1C, PDE3A, PDF, PDHA1, PDHB, PDHX, PDK1, PDK2, PDK4, PDLIM3, PDLIM5, PDP1, PDPR, PECAM1, PERM1, PERP, PET117, PEX14, PEX19, PF4, PFDN4, PFDN5, PFKFB2, PFKM, PFKP, PGAM2, PGAM5, PGK1, PGM1, PGP, PHB1, PHB2, PHF10, PHF20L1, PHKA1, PHKA2, PHKB, PHKG1, PHYH, PICK1, PIGS, PISD, PITPNM1, PITRM1, PKIA, PKIG, PKP2, PKP4, PLA2G4C, PLAA, PLCL2, PLCXD3, PLEC, PLEKHA1, PLEKHA2, PLEKHA5, PLEKHA6, PLEKHA7, PLGRKT, PLIN5, PLN, PLPBP, PLPP7, PLVAP, PLXNC1, PMPCA, PMPCB, PNKD, PNMA1, PNMA2, PNPLA8, PNPT1, PODXL, POF1B, POLDIP2, POLG2, POLI, POLR1B, POMGNT1, POMGNT2, POPDC1, POPDC2, PPA2, PPIE, PPIF, PPIL1, PPIP5K1, PPM1A, PPM1E, PPM1K, PPOX, PPP1R13L, PPP1R14C, PPP1R1A, PPP1R3A, PPP1R3D, PPP1R3F, PPP1R3G, PPP2CA, PPP2CB, PPP2R1A, PPP2R3A, PPP6R2, PPTC7, PRDX2, PRDX3, PRDX5, PRDX6, PREB, PRKAA2, PRKAB2, PRKACA, PRKACB, PRKAG2, PRKAR1A, PRKAR2A, PRKCE, PRKCG, PRKCZ, PRKD2, PRKG2, PRKN, PROB1, PRORP, PRR33, PRUNE1, PRXL2A, PSAP, PSMA4, PSMB2, PSMC1, PSMC2, PSMC3, PSMC5, PSMC6, PSMD1, PSMD11, PSMD2, PSMD3, PSMD4, PSMD6, PSMD8, PSME3IP1, PTCD3, PTDSS2, PTGDS, PTGES2, PTGR2, PTGR3, PTP4A3, PTPMT1, PTPRE, PTRH1, PTRHD1, PUDP, PUS1, PUS7L, PUSL1, PVR, PWWP2A, PXDNL, PXMP2, PYCR2, PYGB, PYGM, PYURF, QKI, QRSL1, QSER1, RAB18, RAB28, RAB3A, RAB6B, RAB9A, RAB9B, RABGAP1L, RABGGTA, RAD54L2, RAP1GAP2, RARS1, RARS2, RASIP1, RBFA, RBFOX1, RBM20, RBM38, RBPMS2, RBX1, RCSD1, RDH13, RDH14, REEP2, REEP5, RELN, RETN, RETREG1, RFLNB, RFX5, RGPD3, RHOQ, RHOT1, RHOT2, RIC1, RILP, RIOX1, RMDN1, RNF123, RNF14, RNF181, RNF220, ROMO1, ROR2, RPL24, RPL35, RPL36, RPL3L, RPL4, RPP14, RPS12, RPS16, RPS19, RPS9, RPUSD2, RRAGD, RRM2B, RTCA, RTN2, RTN4IP1, RWDD4, RYR1, RYR2, S100A1, S100A13, SAMM50, SAR1B, SARS2, SBK2, SBK3, SCAMP3, SCCPDH, SCFD2, SCHIP1, SCN5A, SCN7A, SCO1, SCO2, SCP2, SDC4, SDHA, SDHAF2, SDHAF3, SDHAF4, SDHB, SDHC, SDHD, SDR39U1, SELENOH, SELENOO, SELENOW, SELP, SENP2, SENP8, SESN1, SETD3, SETD9, SFXN1, SFXN4, SGCA, SGCB, SGCD, SGCG, SGSM1, SGTA, SH3BGR, SH3BGRL2, SHE, SHMT2, SIAE, SIPA1L2, SIRT1, SIRT2, SIRT3, SIRT5, SLC12A7, SLC16A1, SLC17A5, SLC1A3, SLC25A10, SLC25A11, SLC25A12, SLC25A13, SLC25A19, SLC25A20, SLC25A21, SLC25A24, SLC25A29, SLC25A3, SLC25A4, SLC25A40, SLC25A42, SLC25A44, SLC25A46, SLC25A5, SLC25A51, SLC25A6, SLC27A1, SLC27A6, SLC2A4, SLC30A9, SLC37A4, SLC38A7, SLC4A1AP, SLC4A3, SLC67A2, SLC71A2, SLC8A1, SLIRP, SLMAP, SMIM1, SMIM12, SMIM20, SMIM8, SMPD1, SMPX, SMTN, SMTNL2, SMYD1, SMYD2, SMYD5, SNTA1, SOD2, SORBS1, SORBS2, SP140L, SPAG7, SPATA20, SPATS2L, SPEG, SPG7, SPHKAP, SPRYD4, SPTAN1, SPTB, SPTBN1, SRFBP1, SRL, SRPRA, SRPRB, SSBP1, ST3GAL5, STAMBPL1, STARD13, STARD3NL, STARD7, STAU2, STBD1, STK11IP, STOML2, STRIP2, STRN3, STX18, SUCLA2, SUCLG1, SUCLG2, SUGCT, SUGP2, SUOX, SUPV3L1, SURF1, SYN2, SYNGR1, SYNGR3, SYNPO2L, SYNRG, SYPL2, TACC2, TACO1, TAMM41, TANC1, TAP2, TARS2, TARS3, TATDN1, TATDN3, TAX1BP1, TBC1D24, TBC1D4, TBC1D7, TBCE, TBX18, TBX5, TC2N, TCAIM, TCAP, TECRL, TEFM, TELO2, TESC, TEX264, TFAM, TFB1M, TFB2M, TFRC, THAP4, THEM6, THNSL1, TIGAR, TIMCC, TIMM10, TIMM10B, TIMM13, TIMM17B, TIMM21, TIMM22, TIMM23, TIMM44, TIMM50, TIMM8A, TIMM8B, TIMMDC1, TLN2, TM7SF2, TMED1, TMED2, TMEM11, TMEM120A, TMEM126A, TMEM126B, TMEM141, TMEM143, TMEM164, TMEM177, TMEM182, TMEM186, TMEM192, TMEM201, TMEM205, TMEM223, TMEM242, TMEM256, TMEM259, TMEM41A, TMEM63B, TMEM65, TMEM69, TMEM70, TMEM88, TMEM9B, TMLHE, TMOD1, TMT1B, TMX2, TMX3, TMX4, TNIK, TNNC1, TNNI1, TNNI3, TNNT2, TNPO1, TOE1, TOGARAM2, TOM1, TOMM22, TOMM40, TOMM40L, TOMM70, TP53BP1, TP53I11, TP53RK, TPCN1, TPI1, TPM1, TPM2, TPM4, TPP1, TPRKB, TRAK1, TRAK2, TRAP1, TRAPPC13, TRDN, TRIAP1, TRIM32, TRIM54, TRIM55, TRIM63, TRIT1, TRMT10C, TRMT1L, TRMT2B, TRMT61B, TRMU, TRNAU1AP, TRPT1, TRUB2, TSFM, TSLIG1, TST, TTC17, TTC19, TTC39A, TTN, TUBA3C, TUBA4A, TUBA8, TUFM, TUFT1, TXLNB, TXN2, TXNDC15, TXNIP, TXNRD2, TYMS, UAP1L1, UBAC1, UBAP2L, UBE2B, UBE2D1, UBE2O, UBE2R2, UBE3A, UBE4B, UBL4A, UBL5, UBL7, UBQLN4, UBR3, UCHL3, UCHL5, UCKL1, UGP2, ULK3, UNC45B, UNG, UPRT, UQCC1, UQCC2, UQCC4, UQCC6, UQCR10, UQCR11, UQCRB, UQCRC1, UQCRC2, UQCRFS1, UQCRH, UQCRQ, USE1, USO1, USP10, USP13, USP2, USP24, USP28, USP47, VAMP2, VAPA, VAPB, VDAC1, VDAC2, VDAC3, VEPH1, VIL1, VKORC1, VLDLR, VPS11, VPS13A, VSNL1, VWA8, WARS1, WARS2, WDR37, WDSUB1, WNK2, WNT10B, XIRP1, XIRP2, XPNPEP3, YARS2, YME1L1, YWHAE, YWHAG, ZBED1, ZC3H18, ZER1, ZFHX4, ZFP91, ZFYVE16, ZFYVE19, ZNF521, ZNF652, ZNF804B, ZNG1B, ZW10

Column: 41467_2017_1747_MOESM4_ESM.xlsx-Cavities-Unnamed_4
Caption: highly and coexpressed proteins for each of the three anatomical areas. Gene ontology and GSEA**2**  Supplementary Data 2
Genes (1624): AACS, AAK1, AARS2, AARSD1, AASS, ABCA5, ABCB10, ABCB6, ABCB7, ABCB8, ABCC9, ABCD2, ABCD3, ABCF3, ABHD10, ABHD11, ABHD16A, ABHD2, ABLIM2, ABLIM3, ACAA1, ACAA2, ACACB, ACAD8, ACAD9, ACADM, ACADS, ACADSB, ACADVL, ACAP3, ACAT1, ACBD5, ACO2, ACOT1, ACOT11, ACOT13, ACOT2, ACOT8, ACOT9, ACOX2, ACP2, ACSF2, ACSF3, ACSL1, ACSL6, ACSS1, ACSS3, ACTA1, ACTN2, ACVR2A, ACYP2, ADA, ADAM11, ADCK1, ADCK5, ADCY5, ADD2, ADHFE1, ADPRHL1, ADSS1, AFDN, AFG1L, AFG3L2, AGBL2, AGK, AGL, AGPAT3, AGRN, AGTPBP1, AHDC1, AIFM1, AIMP1, AIMP2, AK1, AK2, AK3, AK4, AKAP1, AKAP13, AKAP19, AKAP6, AKAP8L, AKR1B1, AKR7A2, ALAS1, ALDH2, ALDH4A1, ALDH5A1, ALDH6A1, ALDH7A1, ALDOA, ALDOC, ALKBH7, ALPK2, ALPK3, ALS2, AMT, ANK1, ANK2, ANK3, ANKMY2, ANKRD1, ANKRD10, ANKRD2, ANKZF1, ANP32A, ANXA3, AP1M1, AP4E1, APBB1, APOBEC2, APOO, APOOL, ARFGEF2, ARHGAP24, ARHGAP27, ARHGEF9, ARIH2, ARMC1, ARMC6, ARMCX2, ARSB, ARSJ, ART3, AS3MT, ASAH1, ASB15, ASNSD1, ASPG, ASPH, ATAD1, ATAD3A, ATF7, ATG4B, ATG9A, ATP11A, ATP1A1, ATP1A2, ATP1A3, ATP1B1, ATP1B2, ATP2A2, ATP5F1A, ATP5F1B, ATP5F1C, ATP5F1D, ATP5F1E, ATP5IF1, ATP5ME, ATP5MF, ATP5MG, ATP5MK, ATP5PB, ATP5PD, ATP5PF, ATP5PO, ATP6V0A1, ATP8A1, ATPAF1, ATPAF2, ATR, AUH, AVL9, B3GLCT, BABAM2, BACH1, BAG1, BAG3, BAG6, BAK1, BCAP29, BCAT2, BCKDHA, BCKDHB, BCKDK, BCL2L13, BCO2, BCS1L, BDH1, BID, BMP10, BNIP1, BOLA1, BOLA2, BOLA3, BPHL, BRMS1L, BSG, BTBD10, BTNL9, BZW2, C10orf71, C18orf32, C19orf25, C1GALT1C1, C1QBP, C2orf69, C6orf136, C6orf89, C8orf82, CA13, CA14, CA4, CACNA2D2, CACNB2, CADPS, CALCOCO1, CALCOCO2, CAMK2A, CAMK2B, CAMK2D, CAND2, CANX, CARD19, CARNS1, CARS2, CASP10, CASQ2, CAST, CAV3, CAVIN2, CAVIN4, CBR4, CCDC127, CCDC141, CCDC43, CCDC51, CCDC85C, CCDC90B, CCPG1, CD300LG, CD36, CD40, CD46, CD59, CD93, CDC42EP5, CDH2, CDK16, CDK18, CDK5, CDKL5, CDNF, CEP70, CEP97, CES2, CETN3, CFL2, CHCHD2, CHCHD3, CHCHD4, CHCHD6, CHCHD7, CHDH, CHFR, CHGB, CHMP5, CHPF2, CHPT1, CHRM2, CHTOP, CIAO2B, CIAPIN1, CISD1, CISD2, CISD3, CKB, CKM, CKMT2, CLASP2, CLCN3, CLEC14A, CLGN, CLIC5, CLIC6, CLPB, CLPP, CLPX, CLTB, CLYBL, CMC1, CMPK2, CMYA5, CNBP, CNOT6L, COASY, COBL, COG6, COG8, COL28A1, COMTD1, COPG2, COPS2, COPS3, COPS5, COPS7A, COPS8, COQ10A, COQ10B, COQ3, COQ5, COQ6, COQ7, COQ8A, COQ8B, COQ9, CORIN, CORO6, COX11, COX15, COX17, COX19, COX4I1, COX5A, COX5B, COX6A1, COX6A2, COX6B1, COX6C, COX7A1, COX7A2, COX7A2L, COX7B, COX7C, COX8A, COXFA4, CPEB3, CPEB4, CPNE5, CPNE8, CPOX, CPT1B, CPT1C, CPT2, CPVL, CRADD, CRAT, CROCC, CRYAB, CRYM, CS, CSRP3, CTNNA1, CTNNA2, CTNNA3, CTNNB1, CTNNBIP1, CTNND2, CTSD, CUEDC2, CUL4A, CUTC, CXADR, CYB561D2, CYB5R1, CYC1, CYCS, CYP2J2, CYTH1, D2HGDH, DAG1, DAP3, DAPK2, DARS2, DBT, DCAF6, DCAF8, DCAKD, DCBLD1, DCTPP1, DCUN1D2, DCUN1D5, DDI2, DDO, DDX1, DECR1, DENND1A, DES, DGKZ, DGLUCY, DHCR24, DHODH, DHRS11, DHRS4, DHRS7B, DHRS7C, DHTKD1, DHX32, DIABLO, DIRAS1, DLAT, DLD, DLST, DMAC2L, DMD, DNAJA2, DNAJA3, DNAJA4, DNAJB11, DNAJB6, DNAJC11, DNAJC19, DNAJC25, DNAJC30, DNAJC7, DNLZ, DNM1L, DNM2, DOCK6, DOCK8, DOK7, DPCD, DPEP2, DPF3, DPP4, DPY19L4, DPY30, DSC2, DSG2, DSP, DST, DTNA, DTYMK, DUSP28, DUT, DYNC1I1, DYNLT1, DYRK1A, EARS2, ECH1, ECHDC1, ECHDC2, ECHDC3, ECHS1, ECI1, ECI2, ECSCR, ECSIT, EEF1A2, EEF2, EFNB1, EGFLAM, EGLN1, EHHADH, EIF1B, EIF2A, EIF4E3, ELOC, ELP1, EMCN, ENDOG, ENO3, EPB41, EPB41L2, EPB42, EPM2A, EPM2AIP1, EPS15L1, ERAL1, ERMP1, ESAM, ETFA, ETFB, ETFDH, ETFRF1, ETHE1, EVI5, EXOG, EZR, F11R, F3, FAAH, FABP3, FABP5, FAF1, FAHD1, FAHD2A, FAM110B, FAM114A2, FAM162A, FAM169A, FARS2, FARSB, FASTKD1, FASTKD2, FASTKD4, FASTKD5, FAU, FBXO40, FCSK, FDX1, FDX2, FDXR, FECH, FERMT2, FGF12, FH, FHAD1, FHIT, FHL2, FHOD3, FILIP1, FIS1, FITM1, FITM2, FLAD1, FLNC, FMN2, FN3K, FOXRED1, FPGS, FRMD3, FRMD5, FRY, FSD2, FUNDC2, FXN, FXR1, FXR2, FXYD1, FYTTD1, GABARAPL2, GADD45GIP1, GAPVD1, GATC, GBA2, GBP4, GCAT, GCDH, GCOM1, GCSH, GDPD1, GET3, GFER, GFM1, GFM2, GFOD1, GHITM, GIMAP4, GIMAP7, GIMAP8, GJA5, GK, GLRX, GLRX2, GLRX5, GLUD1, GNG11, GNG7, GNG8, GOLGA4, GON7, GOT1, GOT2, GPATCH4, GPC1, GPC3, GPD1L, GPD2, GPI, GPNMB, GPRIN1, GPSM1, GPT, GPX1, GRAMD4, GRPEL1, GRSF1, GSN, GSTK1, GSTM2, GSTO1, GTPBP10, GTPBP3, GTPBP6, GTPBP8, GUF1, GYG1, GYPA, GYS1, H1-4, HACL2, HADH, HADHA, HADHB, HARS2, HBS1L, HCCS, HDAC11, HDDC2, HDHD3, HDHD5, HGSNAT, HHATL, HIBADH, HIBCH, HIGD1A, HIGD2A, HINT1, HINT2, HK1, HLA-A, HLA-C, HMCN2, HMGCL, HMOX2, HOMER1, HOMER2, HPCAL4, HPRT1, HRC, HSCB, HSD17B10, HSD17B4, HSD17B7, HSD17B8, HSDL1, HSDL2, HSP90AB1, HSPA1L, HSPA5, HSPA8, HSPA9, HSPB2, HSPB3, HSPB7, HSPB8, HSPD1, HSPE1, HTATSF1, HTRA2, IAH1, IARS2, IBA57, ICA1, ICAM1, ICMT, IDE, IDH2, IDH3A, IDH3B, IDH3G, IFNGR1, IFT172, IGF2BP2, IGF2BP3, IGF2R, IL18R1, IMMT, IMPA1, IMPDH2, INPP5B, INPPL1, IPO13, IRF6, ISCA1, ISCA2, ISCU, ISOC1, ISOC2, ITGA6, ITGB1, ITGB1BP2, IVD, JAM2, JMJD6, JPH2, JUP, KANK3, KARS1, KATNB1, KBTBD6, KCNK1, KDM2B, KDM3A, KGD4, KIAA0319L, KIAA1217, KIDINS220, KIF1C, KIF21A, KIFC1, KLC4, KLHL31, KPNA3, KPNA4, KYAT1, KYAT3, L2HGDH, LACTB, LACTB2, LAMA2, LAMB1, LAMTOR3, LANCL2, LARS2, LCMT1, LCN1, LDAF1, LDB3, LDHB, LDHD, LETM1, LETMD1, LIAS, LIFR, LIN7B, LINGO1, LIPT1, LMAN1, LMO7, LMOD2, LMOD3, LMTK2, LONP1, LPCAT3, LPCAT4, LPL, LRBA, LRIG3, LRPPRC, LRRC14, LRRC20, LRRC39, LRRC3B, LRRC47, LRRK2, LRRN4CL, LRSAM1, LSS, LYPLA1, LYPLA2, LYPLAL1, LYRM4, LYRM7, LYSMD3, MACO1, MACROD1, MADD, MAK16, MAOA, MAOB, MAP2K2, MAP2K3, MAP2K4, MAP3K20, MAP4, MAP7D1, MAPDA, MAPK14, MAPKAPK2, MAPKAPK3, MAPRE3, MARCKSL1, MARS2, MAVS, MB, MCAT, MCCC1, MCCC2, MCEE, MCF2L, MCTP2, MDH1, MDH2, ME2, ME3, MECR, METAP1D, METTL15, METTL2B, MFF, MFN1, MFN2, MFSD6, MGAT5, MGLL, MGST3, MIB2, MICOS13, MIGA2, MINDY1, MIPEP, MISO1, MIX23, MKKS, MKNK1, MLEC, MLF1, MLF2, MLYCD, MMAA, MMAB, MMP15, MMRN2, MMS19, MMUT, MOCS1, MPI, MPP1, MPP2, MPV17, MRM2, MRM3, MRPL1, MRPL10, MRPL11, MRPL13, MRPL16, MRPL17, MRPL18, MRPL19, MRPL2, MRPL20, MRPL21, MRPL22, MRPL23, MRPL24, MRPL27, MRPL28, MRPL3, MRPL30, MRPL32, MRPL33, MRPL35, MRPL37, MRPL38, MRPL39, MRPL4, MRPL40, MRPL41, MRPL42, MRPL43, MRPL44, MRPL45, MRPL46, MRPL47, MRPL49, MRPL50, MRPL52, MRPL53, MRPL54, MRPL55, MRPL58, MRPL9, MRPS10, MRPS11, MRPS12, MRPS14, MRPS15, MRPS16, MRPS18A, MRPS18B, MRPS18C, MRPS2, MRPS21, MRPS22, MRPS23, MRPS24, MRPS25, MRPS26, MRPS27, MRPS28, MRPS30, MRPS31, MRPS33, MRPS34, MRPS35, MRPS5, MRPS6, MRPS7, MRPS9, MRRF, MRS2, MSL1, MSRA, MSRB2, MTCH1, MTCH2, MTFMT, MTFP1, MTHFD1, MTHFD2L, MTHFR, MTIF2, MTIF3, MTMR14, MTO1, MTPAP, MTRES1, MTRF1, MTRF1L, MTRFR, MTX1, MTX2, MUL1, MYBPC2, MYBPC3, MYBPHL, MYCT1, MYH1, MYH11, MYH13, MYH14, MYH3, MYH4, MYH6, MYH7, MYH7B, MYL2, MYL3, MYL4, MYL5, MYL7, MYLK3, MYO18A, MYO18B, MYOM1, MYOM2, MYOM3, MYOT, MYOZ2, MYPN, NAA30, NAA35, NACA, NAMPT, NAP1L4, NARS2, NAV1, NAXE, NBAS, NBEA, NCAM1, NCAPD3, NCEH1, NDC80, NDRG2, NDRG4, NDUFA1, NDUFA10, NDUFA11, NDUFA12, NDUFA13, NDUFA2, NDUFA3, NDUFA5, NDUFA6, NDUFA7, NDUFA8, NDUFA9, NDUFAB1, NDUFAF1, NDUFAF2, NDUFAF3, NDUFAF4, NDUFB1, NDUFB10, NDUFB11, NDUFB2, NDUFB3, NDUFB4, NDUFB5, NDUFB6, NDUFB7, NDUFB8, NDUFB9, NDUFC1, NDUFC2, NDUFS1, NDUFS2, NDUFS3, NDUFS4, NDUFS5, NDUFS6, NDUFS7, NDUFS8, NDUFV1, NDUFV2, NDUFV3, NEBL, NECTIN2, NEDD4L, NEK6, NEK7, NEMF, NES, NFS1, NFU1, NHERF2, NHLRC2, NID2, NIN, NIPSNAP1, NIPSNAP2, NIPSNAP3A, NIPSNAP3B, NKX2-5, NLN, NLRX1, NMNAT3, NNT, NOL3, NOL7, NOMO1, NPEPPS, NPHP4, NPPA, NPTN, NRAP, NRDC, NSUN2, NSUN6, NT5C1A, NUBPL, NUDT16L1, NUDT19, NUDT4, NUDT6, NUDT8, NUDT9, NUP42, NVL, NXT2, OAS2, OBSCN, OBSL1, OCIAD1, OGA, OGDH, OGDHL, OGFOD2, OGT, OMA1, OPA1, OPA3, OPLAH, ORMDL1, OSBPL6, OSGEP, OSGEPL1, OTUD6B, OVCA2, OXA1L, OXCT1, OXSM, PABPC4, PACSIN3, PAFAH2, PALLD, PALMD, PAM, PANK4, PARL, PARS2, PARVB, PATJ, PAXIP1, PCBD2, PCBP2, PCBP4, PCCA, PCCB, PCDH1, PCID2, PCMT1, PCSK1N, PCYOX1L, PCYT1A, PDCD6IP, PDE1C, PDE3A, PDF, PDHA1, PDHB, PDHX, PDK1, PDK2, PDK4, PDLIM3, PDLIM5, PDP1, PDPR, PECAM1, PERP, PET117, PEX14, PEX19, PF4, PFDN4, PFDN5, PFKFB2, PFKM, PFKP, PGAM2, PGAM5, PGK1, PGM1, PGP, PHB1, PHB2, PHF10, PHF20L1, PHKA1, PHKA2, PHKB, PHKG1, PHYH, PICK1, PIGS, PISD, PITPNM1, PITRM1, PKIA, PKIG, PKP2, PKP4, PLA2G4C, PLAA, PLCL2, PLCXD3, PLEC, PLEKHA1, PLEKHA2, PLEKHA5, PLEKHA6, PLEKHA7, PLIN5, PLN, PLPBP, PLPP7, PLVAP, PLXNC1, PMPCA, PMPCB, PNKD, PNMA1, PNMA2, PNPLA8, PNPT1, PODXL, POF1B, POLDIP2, POLG2, POLI, POLR1B, POMGNT1, POPDC1, POPDC2, PPA2, PPIE, PPIF, PPIL1, PPIP5K1, PPM1A, PPM1E, PPM1K, PPOX, PPP1R13L, PPP1R14C, PPP1R1A, PPP1R3A, PPP1R3D, PPP1R3F, PPP1R3G, PPP2CA, PPP2CB, PPP2R1A, PPP2R3A, PPP6R2, PPTC7, PRDX2, PRDX3, PRDX5, PRDX6, PREB, PRKAA2, PRKAB2, PRKACA, PRKACB, PRKAG2, PRKAR1A, PRKAR2A, PRKCE, PRKCG, PRKCZ, PRKD2, PRKG2, PRKN, PRORP, PRUNE1, PSAP, PSMA4, PSMB2, PSMC1, PSMC2, PSMC3, PSMC5, PSMC6, PSMD1, PSMD11, PSMD2, PSMD3, PSMD4, PSMD6, PSMD8, PSME3IP1, PTCD3, PTDSS2, PTGDS, PTGES2, PTGR2, PTGR3, PTP4A3, PTPMT1, PTPRE, PTRH1, PTRHD1, PUDP, PUS1, PUS7L, PUSL1, PVR, PWWP2A, PXDNL, PXMP2, PYCR2, PYGB, PYGM, QKI, QRSL1, QSER1, RAB18, RAB28, RAB3A, RAB6B, RAB9A, RAB9B, RABGAP1L, RABGGTA, RAD54L2, RAP1GAP2, RARS1, RARS2, RASIP1, RBFA, RBFOX1, RBM20, RBM38, RBPMS2, RBX1, RCSD1, RDH13, RDH14, REEP2, REEP5, RELN, RETN, RETREG1, RFLNB, RFX5, RGPD3, RHOQ, RHOT1, RHOT2, RILP, RNF123, RNF14, RNF181, RNF220, ROMO1, ROR2, RPL24, RPL35, RPL36, RPL3L, RPL4, RPP14, RPS12, RPS16, RPS19, RPS9, RPUSD2, RRAGD, RRM2B, RTN2, RTN4IP1, RWDD4, RYR1, RYR2, S100A1, S100A13, SAMM50, SAR1B, SARS2, SBK2, SCAMP3, SCCPDH, SCFD2, SCHIP1, SCN5A, SCN7A, SCO1, SCO2, SCP2, SDC4, SDHA, SDHAF2, SDHB, SDHC, SDHD, SDR39U1, SELENOO, SELENOW, SELP, SENP2, SENP8, SESN1, SETD3, SFXN1, SFXN4, SGCA, SGCB, SGCD, SGCG, SGSM1, SGTA, SH3BGR, SH3BGRL2, SHE, SHMT2, SIAE, SIPA1L2, SIRT1, SIRT2, SIRT3, SIRT5, SLC12A7, SLC16A1, SLC17A5, SLC1A3, SLC25A10, SLC25A11, SLC25A12, SLC25A13, SLC25A19, SLC25A20, SLC25A21, SLC25A24, SLC25A29, SLC25A3, SLC25A4, SLC25A40, SLC25A42, SLC25A44, SLC25A46, SLC25A5, SLC25A6, SLC27A1, SLC27A6, SLC2A4, SLC30A9, SLC37A4, SLC38A7, SLC4A1AP, SLC4A3, SLC67A2, SLC71A2, SLC8A1, SLMAP, SMPD1, SMPX, SMTN, SMTNL2, SMYD1, SMYD2, SMYD5, SNTA1, SOD2, SORBS1, SORBS2, SP140L, SPAG7, SPATA20, SPATS2L, SPEG, SPG7, SPHKAP, SPRYD4, SPTAN1, SPTB, SPTBN1, SRFBP1, SRL, SRPRA, SRPRB, SSBP1, ST3GAL5, STAMBPL1, STARD13, STARD3NL, STARD7, STAU2, STBD1, STK11IP, STOML2, STRN3, STX18, SUCLA2, SUCLG1, SUCLG2, SUGP2, SUOX, SUPV3L1, SURF1, SYN2, SYNGR1, SYNGR3, SYNPO2L, SYNRG, SYPL2, TACC2, TACO1, TANC1, TAP2, TARS2, TARS3, TATDN1, TATDN3, TAX1BP1, TBC1D24, TBC1D4, TBC1D7, TBCE, TBX18, TBX5, TC2N, TCAP, TECRL, TELO2, TESC, TEX264, TFAM, TFB1M, TFB2M, TFRC, THAP4, THNSL1, TIMCC, TIMM10, TIMM13, TIMM17B, TIMM22, TIMM23, TIMM44, TIMM50, TIMM8A, TIMM8B, TLN2, TM7SF2, TMED1, TMED2, TMEM11, TMEM120A, TMEM126A, TMEM126B, TMEM141, TMEM143, TMEM164, TMEM177, TMEM182, TMEM186, TMEM192, TMEM201, TMEM205, TMEM223, TMEM41A, TMEM63B, TMEM65, TMEM69, TMEM70, TMEM88, TMEM9B, TMLHE, TMOD1, TMT1B, TMX2, TMX3, TMX4, TNIK, TNNC1, TNNI1, TNNI3, TNNT2, TNPO1, TOE1, TOGARAM2, TOM1, TOMM22, TOMM40, TOMM40L, TOMM70, TP53BP1, TP53I11, TP53RK, TPCN1, TPI1, TPM1, TPM2, TPM4, TPP1, TPRKB, TRAK1, TRAK2, TRAP1, TRDN, TRIAP1, TRIM32, TRIM54, TRIM55, TRIM63, TRIT1, TRMT1L, TRMT2B, TRMT61B, TRMU, TRNAU1AP, TRPT1, TRUB2, TSFM, TSLIG1, TST, TTC17, TTC19, TTC39A, TTN, TUBA3C, TUBA4A, TUBA8, TUFM, TUFT1, TXLNB, TXN2, TXNDC15, TXNIP, TXNRD2, TYMS, UAP1L1, UBAC1, UBAP2L, UBE2B, UBE2D1, UBE2O, UBE2R2, UBE3A, UBE4B, UBL4A, UBL5, UBL7, UBQLN4, UBR3, UCHL3, UCHL5, UCKL1, UGP2, ULK3, UNC45B, UNG, UPRT, UQCC6, UQCR10, UQCR11, UQCRB, UQCRC1, UQCRC2, UQCRFS1, UQCRH, UQCRQ, USE1, USO1, USP10, USP13, USP2, USP24, USP28, USP47, VAMP2, VAPA, VAPB, VDAC1, VDAC2, VDAC3, VEPH1, VIL1, VKORC1, VLDLR, VPS11, VPS13A, VSNL1, WARS1, WARS2, WDR37, WDSUB1, WNK2, WNT10B, XIRP1, XIRP2, XPNPEP3, YARS2, YME1L1, YWHAE, YWHAG, ZBED1, ZC3H18, ZER1, ZFHX4, ZFP91, ZFYVE16, ZFYVE19, ZNF521, ZNF652, ZNF804B, ZNG1B, ZW10
